Gene lists read by software from the paper's tables and supplementary files (Rummagene). Names were converted to human gene symbols, whatever the organism studied; row order is not kept.

Genes (1911): BDNF DEFB116 IRF3 CMTM8 ANKRD17 FGF11 ADM2 SKIC2 IL17RC NFATC4 BPIFA2 PYDC1 NGFR BPIFC PGLYRP1 BPIFA1 FGF22 CXCL11 CMTM1 CD81 MX2 ITGAV APOD HLA-DQA2 CSF3 TK2 CEACAM8 PRDX1 CLCF1 LTBP2 JAK1 REST SRPK1 TLR2 HTR3D KIR2DS4 RPS6KA4 ADAR WFDC12 TNFRSF21 PROCR IKBKB CAPZA1 PSMC4 PDIA2 THRA PDGFRL PIAS3 TAFA1 IL17C GALR2 SYP PNOC MOV10 BMX DEFB110 NUMBL KLRD1 CAMK4 PSMD2 IL4R CXCR6 RPS6KA2 CRHR1 RFXANK CCL5 TAFA3 HLA-DRB3 DEFB105A IL6R IL27 NR1D1 SRPK2 KLKB1 CTSS GJA1 CCR3 DEFA4 DEFB132 CCL11 DEFB106A OPTN MARCO GDF7 UCN3 TNFSF9 GDF10 SDHAF4 GLI1 BMP5 PDGFRB PSMD7 CXCL17 TRPC4AP HCK CYSLTR2 ATG16L1 PDF RAC3 NR1D2 TLR8 TNFRSF1B TRIM9 CRABP2 NRAS ECD PRKACG EIF2AK2 INSL5 SNX27 SLC22A3 TGFA YWHAB KL EGF CXCL8 PSMC2 CCL7 CSF1 CARD6 TRIM38 NPR3 FYN ITGB2 KLRK1 NTF3 WNT5A CCL2 IL20RB BLNK TXN PMP22 HLA-DPA1 CHUK TRIM65 LAT KIR2DS1 UBE2V1 CAPZA2 HERC5 SCGB3A1 SAA1 HNF4G PLXNB3 S100A2 LGALS8 S100Z ATRIP FGF18 SCGB3A2 TINAGL1 NR4A3 IL12B TGFBR1 NR2E1 SDC1 CAPRIN1 TNRC6B HDAC2 SLC25A46 MAP2K6 PRKCSH CTSG KLRC4 PTHLH NOX1 HSPA1B HSPA1A IFNW1 CSF1R PTPRC ANGPT1 CLEC4A F2RL3 C8B GMFG CD244 SCG2 MSR1 MTNR1A ADCY2 IL12A CCN1 TRAF1 PPP3R2 CFD SIVA1 PTH1R SFTPA1 PPP3CA AHNAK EPPIN FPR2 SSTR1 GSDMB DEFB124 MAPK8 MAP3K14 SEM1 PGF TGFB1 KIR3DL3 MS4A8 TNFRSF11B IL22RA1 C4A CALM2 LILRA5 IL17RB UMODL1 PPBP IL38 MAP2K2 DEFB129 NFYB ADCY4 LBP HLA-DRB5 DDOST SLC29A3 HSPA6 PRKCA SIRT2 RANBP9 AREG FSHR PSMA7 ERBB2 RPS6KA1 TRIM37 DEFB107B MMP12 RLN3 ELP2 EFTUD2 TLR7 PLAU SEMA3G OTUD5 ESR2 SKP2 SEMA4D GNB2 ELANE IFNAR2 ADAM10 FSHB TNFSF13B RLN1 IFNA7 IL3 BPIFA3 VDR SEMA4G LHCGR LACRT IL13RA2 PQBP1 PMP2 IL1RN KIR2DS3 TRH LEFTY2 UBE2W SEMA4C BRK1 POLR2E OPRK1 NR3C2 FGF2 TUBB3 PANX1 PTMA PRKDC ASCC3 BGN SIGLEC10 PROK2 STAT5A CD3D CSF2RB MYO10 CEACAM1 CCK MC2R CORT RSAD2 NCR2 OSM BPIFB1 NLRP13 TNFSF14 TTC6 PAK6 IGF1 IL36A ARG1 MEF2A IL6 INHBB ACKR2 CLEC4C BAD S100B ADARB1 IGL LEFTY1 KIR3DL2 SIKE1 SDC2 IFNA16 TNFRSF10A S100A7 TNFRSF19 HLA-DRA LPCAT2 APOBEC3A BRS3 FGF14 BMP7 PIK3CB TNFRSF8 GBP2 TAPBPL SLAMF9 LYN WDR62 BDKRB2 CACYBP PPP4C TNFRSF9 IFRD1 GSDMA MRGPRX2 DHX9 SHC2 FURIN LCN2 SORT1 IRF1 SEMA3A CMTM5 TRIM36 CST4 STAT1 IL11RA IRF9 SOCS3 PTGDR2 PLD2 HLA-E MAP2K7 S100A13 IL15 BPIFB4 ADAM33 PRKACB S100A6 ITGB1 IL17RD AAMP RBCK1 CRLF1 TSC2 NR1I2 NPPA PYY CCL19 JAK2 MTNR1B FRS2 EPGN AVPR2 DUSP6 ABCC4 BPIFB2 CD8A CISH PI15 TRAFD1 NR2F2 ARRB2 LZTS1 C5AR1 HTR3A PSMC3 IRS2 PRL POMC ANOS1 IL36B COLEC12 CTSH FCGR3B LTBR CSF2RA PHLPP2 NPPB KIT SEMA3C TRIM61 CRH IFIH1 CGB2 C8G WFDC2 GREM1 UBD RETNLB SMAD6 IL12RB2 CYBB TLR1 IL19 PGLYRP3 IFNA10 ACVR2B IL21R ULBP3 CCR6 AVPR1B IRF6 NR2E3 LPP NTS BCAR1 EDN1 TNFRSF18 ADCY1 CD79A ELMO2 APLN INSIG1 ART1 PSMD6 ORMDL3 GPR32 POSTN POLR2L IRS1 C6 BID VPS45 IL10RB PLCL1 GAL S100G TNFRSF25 ACTB CCL4L2 ANO6 AVP MSRB1 BTN3A2 ELMOD2 IFI27 GPER1 GNRH2 IFNA21 FGF3 PSMB8 ELAVL1 PF4 TRIM63 LTBP3 PSMD8 POLR1C DHCR24 TAPBP ANXA4 NLRP1 PRKAR1A KIR2DL5A GDF6 WIPF3 GNLY STAT3 DEFB126 BMPR1A BMPR2 PDGFRA PIK3CD LCP2 GDF1 HSPA2 NEDD4 CCL8 FOXO4 PSPN NCF1 JAG2 TMSB15B NLRP4 HIF1AN LILRA2 CNOT8 MC4R AGT RXRB ATF1 TRIM42 SP1 ADCY9 TSLP SEMA3D LILRA4 NFYA TCF4 BACH2 SLAMF8 FCN2 PRKCG ZAP70 SPHK1 IL22 CALCA PMCH ADA2 CXCL6 IFNB1 FABP2 HNF4A PAEP BECN1 UBB ERBB3 SOCS5 C9 PIAS1 CRIM1 HLA-DMB SYTL1 CCL14 LTBP4 KIR2DL2 FPR1 PAK4 FCGRT LEAP2 TAFA4 C3 IFITM1 SEMG2 KLRC3 IL37 NKIRAS2 RNF31 CGA THPO RNASE7 IFI16 TRIM50 PDCD1 PCSK2 CRLF2 ELOB SMARCA2 TNFRSF1A TP73 TFRC TCHHL1 SIAH1 F11 GRK5 LIFR IKBKE MANF OSMR FXR1 CDH1 CTSB E2F6 IGF1R LCN15 PAK2 FABP4 CDK4 RXFP3 CSH2 IRF5 XRCC6 TNFRSF14 HFE DUSP3 ERAP1 GH2 RAET1G CR1 PPP3CB DDX60 IL32 SLX4 GUCA2A C5 MAP1LC3C IFNA14 GIP ESM1 EREG CTSL GREM2 KIR2DS5 TXLNA PPARG APP NCKAP1L CGB3 AMH LTBP1 BMP3 IL10RA APOM ITGAL S100A5 NFKBIZ IFNA2 SDC4 CD1E CD74 WNT9B IFNLR1 DEFB121 FCER1G RORA SEMA5A BPIFB3 IL16 RBP4 SEMA7A ISG15 CCL22 CCR8 IFNL1 SHC3 RPS19 RFXAP S1PR1 HTR3B VEGFC ENDOU DEFB4A RNF5 EED S100P HMGB2 AGFG1 ANGPTL7 LANCL1 SLAMF7 SIGLEC9 PGRMC2 CTCF FGF5 MLN MASP1 FGF12 PPARD GRAP2 LCK LIMK1 GPHB5 ITGB3 ANGPT4 UNC93B1 RFX5 FGF8 SMAD7 BMP10 CD28 DEFB107A SMARCE1 IFNA17 SH2D1B ARPC2 OXTR PLAUR IFI6 S100A12 MMP8 MEF2C AR IL21 NAMPT LTB4R2 EBI3 STC1 CXCL10 WNT2B CXCL5 CLTC PPY RIGI C7 DEFB119 SOCS6 IRF7 BMP8A BMP15 CHP1 SIAH2 VAV2 ELF4 TFR2 IFNGR2 NCKIPSD MS4A2 TAP2 PRKN GRB2 SLAMF6 AGER PDK1 IFNA8 CTSE KLB TGFB3 CCL26 CRABP1 FGF16 PSME2 CXCR4 CLEC10A PDPK1 NEO1 APOL1 SPAG11B FOXA1 SLC2A11 SMAP2 CXCL1 APOBEC3F HDAC1 CCL21 MAP2K1 LGALS2 CTLA4 PGLYRP2 XCL1 IL1R1 RAB11A BPIFB6 IKBKG IL18 IL15RA HBEGF WASL PDE1B UBE2V2 TOR2A VTN KNG1 BTK GDF5 ELK1 TNFRSF10B CALR SPI1 TNFRSF6B SEMA6A A2M RORB PTPN6 RXFP1 FAS ESR1 IL1A PRLH TNFRSF13C HDAC11 F2R PRDX2 CCL25 SYK CCR4 CD247 INHA SHC4 TPP2 IL20 FABP7 IGF2 RPS6KA5 PSMD1 FLI1 IL17B SH2D1A KDR DEFB105B PLK1 SFTPD NOX4 UBE2D2 AKT2 CDK1 NR1H3 TRPV2 CXCR5 R3HDML GSK3B CLDN4 CNTFR PCSK1 BTN3A1 IL23A SIGLEC14 CCL28 NPFF SOS2 VIP FIGNL2 PSMD5 NOD1 SEMA3F LOC102724971 NLRP11 MAPK11 CYSLTR1 KPNA1 CD22 RELA LGR5 IL24 OLR1 PSMD3 CLU IFNA5 S100A8 IL17A CER1 ARPC4 DAXX CD3E B2M MPO CCL1 KIR2DL4 RARB NRG3 FCGR2A REG3G VAV3 MMP9 PSME1 LMBR1 S100A16 DEFB104B PSMC6 CCNT1 INSL4 GAB1 ACVR1C AMELX DUOX2 GAST TREML1 IFNA13 HGF CASP12 C1QBP IL33R PTGS2 PLXNB2 PTGDS UCHL1 ANGPTL3 HMGB1 ZC3HAV1 SUGT1 LCN1 ACTR2 VIPR2 CD8B GLP2R NOS1 EGFR INHBE LTB FGF17 PTGER2 MDK ADCY8 MAP3K3 SIGIRR NR1H4 IL17F CCL4 MAPK7 CX3CL1 IRF2BP1 OASL SLC40A1 IL2 C1R MAPK3 MASP2 TRAF3 RASGRP3 ACTA1 AGO1 DUSP4 CSK ANGPTL1 ICAM1 YES1 NFAT5 CD37 WIPF2 CD19 RBP1 IL18RAP PRKCQ F2RL1 CASP3 CGB7 RNF41 PRTN3 ARPC3 KLK1 GPHA2 CARD11 LCN9 SOCS1 LGMN NR1H2 IRAK1BP1 BMPR1B CREB1 MICA INS TEK MRE11 NOX5 TNFSF15 NTF4 USP2 CAT MAP2K4 ACVR2A IL20RA GRP RAC2 SEMA3B SIGLEC7 MAPK9 USP7 ADCYAP1R1 NR0B2 NDUFA13 CCR7 WFIKKN1 AMFR IGK NGF PRKACA PIAS2 SLIT1 MYH2 KLRC2 TIE1 DYNC2I2 PLCG2 ELOC DCD PRKAR1B DEFB134 OBP2A FGFR1 RACK1 CREBBP IFNL3 GIPR NODAL DUOX1 KCNIP4 SLPI NR4A1 CSRP1 VIM SLC22A17 TRIM22 NR4A2 HSPA5 CXCL12 NXN IL6ST CMA1 AGTR1 MAP3K12 HLA-DQA1 ADCY7 NPPC SLC10A2 CSF2 PDCD1LG2 THBS1 BMP2 TRIM45 IL34 HMGN2 PML UCN IL2RB KIR2DL1 DEFB4B INSL3 RNASEL SMAD3 CANX RIPK1 TOMM70 DEFB130B CCNA2 STAP2 FGFR2 ILF3 FCGR2B SCARF1 PTH2 CCL13 IL13RA1 DEFB103A AIMP1 EDN2 IL3RA AZI2 NCKAP1 ADIPOR2 NR5A2 SEMA6B PDGFA IL17RE HTR1A CRIPTO3 TXK HCST TPM2 FGF21 PRKCB SPAG11A NCK1 CMTM6 GLP1R PDYN DEFB106B LTA EP300 DKK1 BMP8B IL27RA NFKB1 NCK2 PSMD11 RUBCN HLA-B GALP PTK2B HLA-F CKLF TYMP EPO NFKBIB MAP2K3 IL36RN UBA52 C5AR2 AP3B1 PTN NRTN LCN6 EDNRA MAP3K8 PLXNC1 LHB IL2RG WASF2 RAF1 DEFB135 ZC3HAV1L TMSB15A DEFB115 SWAP70 PTGFR TAFA2 LAT2 MAFB NMBR THEM4 CASP10 PRKAR2B BPHL HOXA9 CTNNAL1 CR2 IREB2 AKT3 ETS1 MYDGF DEFB125 CCR5 DDIT3 IL12RB1 PLAAT4 LCNL1 IL26 RHOA MID1 ICOS CRLF3 C4BPA HLA-DOB GKN1 TRIM67 HJV CHGA UCP2 INHBA MYH9 HLA-G TKFC BRD8 TNRC6A NCR1 OGFR PSME3 RAD21 TMPRSS6 MSTN TLR4 REG1A MUC4 PLSCR1 ACO1 IFI30 HSPA8 PLXNA4 GRK2 ULBP2 GDF15 GSTM1 BIRC5 ANXA6 IFNA4 CD72 ADCY3 CD209 ACVRL1 PPP3R1 SDC3 PLXNB1 ACHE CD86 MIA MAP3K4 PRSS3 CDK9 FGF7 TCF7L2 NLRP5 TG CSHL1 LILRB3 VAV1 IGH TAB1 BTC DEFB127 FABP6 LMBR1L CXCL3 AZU1 PTX3 APOBEC3B ESRRB CBLC CLEC11A HSPA1L HSP90AA1 RXFP2 TAFA5 ADIPOQ LECT2 CXCR1 SECTM1 HSPA4 IL22RA2 TNF MALT1 TGFBR3 IL9R CRK GPI AGO3 FBXW5 ORM1 MCHR1 ISG20L2 SEBOX PRF1 SEMA6D CRP BCL10 PGC KAT2B FABP5 CCL27 TRIM58 CDKN1B APOBEC3H IL17RA IL11 ORM2 PRLR TMSB10 APOBEC3C CD4 HTR3C PROK1 TNIP3 OXT UBXN1 MC1R CCRL2 CCL3L3 G3BP1 C1QTNF3 FGF9 IRF4 UTS2 S100A3 JAG1 FGR CD40 ELN ZMYND11 EDNRB FGF20 CYLD IL31RA HLA-DMA NRG4 RXRG HRAS STING1 MAPT PIK3R4 NUP153 HTN3 CX3CR1 GNRHR CD79B PTK2 SEMA5B GFAP CCL23 PIK3CA CARD16 TRAT1 GHRL CLEC6A DR1 SOCS2 CCL16 CASP9 PRKCE CIITA CHGB FLT1 SAA2 PRKX CGB1 NPR1 NRP1 TNFRSF13B NDRG1 LCN8 FCER1A CCR2 CD70 NUP214 DEFB131B IL1R2 DEFA1 AKT1S1 TNRC6C CCR9 KIR3DL1 SIRPB1 DEFB108B ITGB5 AGTR2 UBC AQP9 KCNH2 IL1RAP PPIA NFYC FOXO1 PTH CCN2 AGO2 CCL20 ACTG1 OSTN CRHR2 KLRC1 MIF CASP6 KITLG CD14 BMP6 CCN3 SSTR5 PARD3 COX5B ANGPTL4 IL36G FFAR2 NKIRAS1 VEGFB MBL2 TAP1 PDIA3 PLA2G2A ULK1 CCL15 NFKBIE F12 IL5 AGRP GRN PSMD4 UTS2B CD40LG HDGFL3 LIF GDF3 ARRB1 ROBO1 NCF2 YWHAE TGFBR2 ARPC5 CD53 NR2F6 SERPIND1 PROC IL7R PDGFD FAM3C NLRX1 GHR RCAN1 PHLPP1 TNFSF4 RLN2 TNFAIP3 CD300LB DMBT1 SCTR FGF6 S100A1 GMFB DUSP7 RPS6KB2 GDF2 RNASE2 NR1I3 GDF9 UCN2 MPL DNM1L IL18R1 CASP4 MUL1 GALR3 ADRB2 PKN1 LCN12 CXCL13 IFNA6 AEN S100A9 TNK1 FGFRL1 ACKR4 BMP4 NR3C1 FABP3 SEMA6C HLA-C ICAM2 IFNG NUDT6 ADAD1 CMKLR1 IL5RA RUSC1 TSHR EDN3 GHSR DEFB118 RASGRP1 TRIM47 KRAS RUNX3 DEFB114 STAT2 DEFA1B C3AR1 CDNF PTAFR PDE12 FGF13 MAPK1 CFL1 CORO1A LYZ HLA-DPB1 RNASE3 HLA-DRB1 OPRD1 CMTM2 NLRP8 SEPTIN7 NLRP7 TPT1 JUND CXCL2 APOBEC3G PSMD10 FCN3 TNFSF8 FGF10 TNFRSF11A LEPR RARG SST RARA PTGER1 PPARA IAPP NMB C8A CLEC4M PF4V1 TRIM55 CRISP3 IDO1 POLR2F CD48 CD274 IL25 GHRH TRIM5 LRRFIP1 PTGER3 IL4 BTN3A3 RPS6KA3 MUC5AC OSGIN1 IFITM3 LGALS1 IL2RA EPOR CALCRL TNFSF12 FGF19 NAIP NOXA1 POLR3GL NR2C2 MICB BCL3 GH1 POLR1D ACTR3 CD320 DEFA6 CD1B IL17D UBE2D3 IFNL2 AZGP1 ADM VEGFA HACE1 STC2 NFKBIA RELB MAPKAP1 BAIAP2 CMTM3 BST2 ENG IL1B BCL2A1 DHX33 SEMG1 UBE2N APLNR CD3G GSTP1 GCGR GCG TRIM66 LIMS1 MX1 CTSK HSP90AB1 IGLL5 CDKN1A NR2C1 DLL4 IRF2 ERAP2 JUN IFNA1 SOS1 CD59 NLRP14 WNT3A GNAI1 TGFB2 DEFA5 CSF3R CMTM7 PIK3R1 FGFR3 INS-IGF2 ADCY5 C1S CXCL16 MET LGR6 SOD1 SERPINA3 RASGEF1B LOC102723407 STAT5B CD1D PLCG1 SBDS KDM1A ADIPOR1 CXCR3 FAM3B ANGPTL2 NCOR2 CCL24 ZBTB16 RABEP2 LGALS4 SMARCA4 IL1RAPL1 PIK3R5 APOBEC3D SCAMP5 GPR33 PTPN11 ACKR3 IFNK TYROBP ADRB1 RAC1 FCN1 PRLHR SRC CCR1 INSR AMHR2 MAVS CXCL14 TRHR IFNGR1 CELA1 BPI OPRM1 TIFA PSMC5 HTN1 PLA2G6 DEFB136 CHIT1 HMGB3 LY9 HLA-A SPP1 C4BPB RBP2 SH3BP2 PLXNA3 PTGDR NOD2 DCK SHC1 TNFSF10 AMBN DEFB103B OTUB2 ACAA1 CGB5 XCR1 TNFRSF17 VEGFD ADCY6 CTF1 DEFB1 MAPKAPK3 TBK1 ITK SLURP1 EGLN2 PI3 RBP7 SNAP23 CYTIP GZMB ARG2 ACKR1 SELE CBL VIPR1 SIGLEC15 NRG2 SEMA4B ESRRA HLA-DOA ACAP1 ABI1 SFTPA2 TRIM60 TNFSF11 XCL2 CCL4L1 ITGA3 CFB AIP ISG20 PPP2R5D FLT3 TRIM24 MLST8 EGR1 RETN NOX3 TEC WIPF1 MC3R TYK2 UBE2D1 AGR2 LPA FGF23 FABP12 TRIM6 HLA-DQB1 NFATC3 HRG SPINK5 ULBP1 TNFSF13 TP63 SSTR2 PPP3CC GDNF PLXND1 OBP2B CAMP UBA7 ROBO2 FASLG PAK1 TLR10 LCN10 DEFA3 IL13 HMOX1 NPY IL36R ESRRG DEFB128 CXCL9 PIK3R3 PGLYRP4 VASP MMP7 IFIT5 TNFRSF10D PTPN2 RBP5 PELI3 TNFSF18 ALB DTX4 PLXNA2 PIK3CG DEFB131A MAPK14 BRAF TACR1 VENTX LTB4R ANGPTL5 MDM2 CHP2 KIR2DL3 CBLB CALCR MAPK10 ARPC1A ADRM1 SEMA4F INSL6 FGF4 S1PR2 CCL17 PLPP4 DEFB123 TMSB4X VCAM1 RPS27A NDP S100A10 PELI2 S100A7A APOH DEFB112 CD63 GNRH1 CTSD GDF11 AKT1 DHX58 POLR2H FGA NCR3 RXRA CALM3 THRB OGN NR0B1 LEP PTGER4 TRAIP VGF NENF BMP1 FABP9 AGO4 TRADD PDE1C PLXNA1 XRCC5 TRIM71 DEFB130A COPS8 SIGLEC11 LGR4 CMTM4 SCT PSMD14 TAB3 LRSAM1 NRP2 TNC FLT3LG S100A11 IL10 PGR CNTF OAS1 SLIT2 PDGFB ITPR2 OPRL1 DDX17 ELMO1 SEMA3E AVPR1A TREX1 AICDA MR1 PAK5 UBE2L6 TAB2 IFNAR1 IL31 CYFIP2 CSH1 CD300E RNF125 FLT4 INPP5D S100A14 CCL3 STAB2 RORC MFF PSMC1 GPR17 TPSB2 DEFB104A INHBC GOPC DEFB113 PIK3R2 NR6A1 SLC11A1 C2 CD1C LRP1 F2RL2 DES CD1A MLNR PRKAR2A FCGR3A TAC1 USP17L11 SIGLEC6 CCR10 PSMD13 IL7 IRGM RCOR1 CCL3L1 PENK TSHB POLR2K IFNE LTF ILK ROBO3 ACVR1B MYO1C CCL18 TRIM27 ECPAS UBR1 IL33 SLAMF1 FCGR1A TNFRSF10C XDH HNRNPL ARTN RABEP1 PLTP GHRHR TRIM49 ZYX CALCB HDGF LALBA PRMT1 ERBB4 TANK ATF2 FAM3D NLRP9 COLEC10 CRKL NR2F1 CD27 FGFR4 MCHR2 TNFRSF12A RAET1E NR5A1 FOS IGF2R TRIM23 CETP ANGPTL6 HTR3E SMAD4 DOCK1 NLRP2 PDE1A IL9 PAK3 SEMA4A CDC42 CGB8 SIGLEC8 HAMP SCN5A NRG1 TLR3 CXCR2 OTUB1 ARAF FGF1 HLA-DRB4 PRKRA TNFRSF4 CRIPTO TP53 NFATC1 RAET1L IL23R GAB2 TRIM7 QRFP NFATC2 TMSB4Y PDGFC NOS2 CSPG5 PTH2R
Column: 13040_2024_369_MOESM3_ESM.xlsx-Sheet1-Supplementary_Table_2_2929_immune-associated_genes

Genes (22): VIM JUN ITGAM AGR2 CLEC10A CISH DDX60 DEFB1 FSTL1 CEBPD S100A8 CCR2 ZFP36 REG1A PLSCR1 MMP7 CD53 CX3CR1 NR4A1 NXN NR0B2 ARG2
Column: 13040_2024_369_MOESM4_ESM.docx-0-Gene

Genes (117): JUN TNC FCN1 NR4A1 FOS SLIT2 CX3CR1 ANXA2 IL10RA ATF3 CFD OLFM4 DDX60 FCGR2B ITGB2 WFDC2 HLA-B LYN CD48 RFTN1 KNG1 CISH TYROBP CRLF3 IFI27 DUSP1 DCN NCF2 C1S PTGER3 HLA-DRA HLA-F LY86 FSTL1 HLA-DQA1 C1QA IFI16 NFIL3 ANXA1 A2M TRAF5 RORA CD1C TNFRSF11B USP2 CTSS ARG2 C1QB LTB FGF9 ITGAM CLEC10A LYZ LTF CASP1 AGR2 CXCL1 LUM CD53 CCR2 GMFG PLSCR1 CD3D BST2 KLK1 RAC2 LGALS1 ISG20 CAV1 GDF15 FCER1G HLA-DPA1 VIM ZFP36 IFITM2 HLA-DPB1 PPARGC1A EGF HRG LY96 EGR1 POSTN REG1A NXN CCL19 S100A8 CXCL9 CYFIP2 CXCL12 NR0B2 CCL5 DEFB1 CLU C7 C3 CEBPD TMSB10 VCAM1 DCK IRF8 PYCARD PLA2G4A S100A11 CFH HLA-DMA MAFB CKLF ADM PLTP TRIM22 MMP7 SERPINA3 C1R PSMB8 HLA-DQB1 ARPC5 PTPRC
Column: 13040_2024_369_MOESM5_ESM.docx-0-id

Genes (452): PLTP ESYT1 CYP4A11 IRF8 IFI27 TNFAIP8 SERPINA3 QDPR DOCK2 RNASE1 AVPI1 HMGCS2 MMP7 KLHL3 COL15A1 SPATA2L GADD45G ISOC2 KCNK5 MYLIP KL GNAI1 DPEP1 EGF ITM2C FGF1 MANSC1 UMOD HYAL1 DEFB1 LY86 IGFBP6 VCAN SGK2 WFDC2 SMPDL3A PLCL1 HLA-F CFH HPD CRIP2 ECHDC3 CD48 GPC5 KDELR3 CEL GZMB FCGR2B PDLIM1 KMO TM4SF1 DUSP9 VSIG4 RGS10 AP1S2 BHLHE40 NPHS2 GSTA1 HRG MEST SLC22A8 METTL1 LPL C7 BHMT2 COL1A2 KCNN2 REG1A COL3A1 RASSF2 PECAM1 IL10RA DKK3 RHCG SLC5A2 NPY1R FMO3 VIM CLEC10A KNG1 FOSB UPB1 ANXA2 LYZ HLA-DPB1 PSMB9 PLAC8 PTPRO CRLF3 CX3CR1 COL4A1 RNASE6 MS4A6A RRM2 FHL2 ASNS FCN1 GALNT7 FGF9 PROM1 CLEC2B SRPX EAF2 RNASET2 CD52 MARCKS CD53 DEK ACOX2 ACAA1 DAO AKAP12 MT1M LUM MEIS2 ADH1B LAPTM5 THY1 TNFRSF11B SFN TFPI2 MAFF SERPINF1 ASB9 ARG2 CXCL1 DIO1 HPGD TRAF5 HTR2B SLC2A2 ATF3 FXYD5 CSTA HAO2 SLPI POSTN AKR7A3 KCTD12 TNC SH2B3 BHMT S100A6 CST6 HLA-DMA EVI2A PCK1 ITGAM GIMAP4 ID1 APOH S100A4 SCRN1 CA2 CISH SLC34A1 CD2 EYA2 AGR2 CHODL TMEM45A TESC NFE2L3 ARHGDIB APOLD1 CD69 NR4A1 TFRC C3 C1QA EVI2B CTH HLA-DRA MME ZGPAT SPINK1 NFIL3 FSTL1 MYOF ACADSB C11orf71 CLU SALL1 IFI44 CKLF SPAG5 MTHFD2 CXCL12 ARPC1B TPM1 TGFBI SLC2A4RG CCR2 HLA-DQA1 DCXR MT1F CD1C TM7SF3 BASP1 IFITM1 SERPINA6 PLSCR1 TIPARP CAV1 ANK2 ISG15 CLIC5 FZD6 GPR65 ITGB2 CTSS MNDA TUBB6 SLC19A2 FGL2 GDF15 SERPING1 HBB CAPG MACROD1 SLIT2 CPVL USP2 TMPRSS4 PON2 FKBP11 ECT2 RARRES1 ARSF MNS1 SLC22A6 TUSC3 TNMD SLC2A10 ANXA3 CCL19 PTPRC MAPT PLG MGP BST2 EPHX1 GZMK GADD45B GPNMB LY96 NR0B2 FHL1 ALDH4A1 CEBPD CD83 CD44 TES IER5 A2M CASP1 ZNF331 RTP4 AGXT CCL5 ACOT7 GIMAP6 DCN ANXA1 MT1X NXN VWF APOC3 C1QB PSMB8 IFITM2 EGR1 HSD11B2 CALB1 KLF9 CXCL9 IFI16 CPNE6 GCH1 HPN DPP4 ZFP36 PLK2 ACADL GLYAT SLC12A3 CHI3L1 COL4A2 KRT19 SLC22A4 DDX60 GADD45A LGALS1 CLC RALYL RNF186 PPARGC1A SRGN SPRY1 RAB31 TRIM22 ALB CYP27B1 GNG11 FN1 FCGR3B S100A11 PCSK1N TYRP1 CALML3 SGCE RHOB PCOLCE2 TSPAN8 GBP2 HLA-B LY75 CXCL6 TPBG TMSB10 FABP1 DLST AZGP1 S100A13 ADCY7 EFNB2 ALDH1L1 ZEB2 HLA-DMB FCER1G SH3GL2 GLUD1 C1S ACSF2 CHST15 TSPAN13 EMP3 XPNPEP2 ENTPD5 GMFG GPC3 CD3D SOX4 MS4A4A FTCD VNN1 SERPINF2 RFTN1 TYROBP DSE PLP2 ARHGAP29 ALDH1B1 TIMP1 SAMSN1 SGMS1 CD163 ASPA DPYS HLA-DQB1 CPA3 ALDH6A1 CFD ISG20 ARPC5 THBS2 CLEC4A HHEX FOS C1R DCK MAFB ETNK2 LCN2 NCF2 GLIPR1 SERPINE2 G0S2 LYN LTB PDK4 ANGPTL3 CRIP1 ACTN1 PFKFB3 AFM PPP1R16B JUNB SLC22A11 KLRB1 FLRT3 QPCT PMP22 PRODH2 COL6A3 KLK1 LOXL1 YWHAH VCAM1 SELL HOPX CIDEB SLC13A3 CXADR PYCARD FBP1 CSDC2 BLNK APOBEC3B RAC2 ACSM5 NMI HLA-DPA1 ARL6IP5 PODXL PLA2G4A SPARC DUSP1 SACS ARL4C PVALB RRAS ADM PTGER3 ALOX5 S100A8 GJA1 CYFIP2 TREH GZMA PSMB10 NELL1 RAB11FIP3 GLB1L2 RORA MARCKSL1 PDK2 TUBA1A LTF LPCAT1 SGK1 JUN GHR LIPA CAV2 CR2 FKBP5 HCLS1 SLC10A2 SLC7A7 SLC7A9 TSKU
Column: 13040_2024_369_MOESM6_ESM.docx-0-id

Genes (16): PLTP CCR2 CISH PLSCR1 CEBPD REG1A CLEC10A DEFB1 CD53 CX3CR1 S100A8 AGR2 ITGAM FSTL1 PTGER3 JUN
Column: 13040_2024_369_MOESM7_ESM.docx-0-FeatureName

Paper: PMC11218417
